Source: Rummagene, which extracts columns of genes from supplementary tables. Genes are given as human symbols even where the study used another organism, and not in the table's order.

Genes (23): CHST11 MDGA2 GOLM1 AGR3 DLG3 PNPLA2 PRSS1 LRP11 COL2A1 EVA1C NRP1 ISOC1 CPB1 KPNA2 VWF NOTCH1 SHMT1 SERPING1 DECR2 B4GALT6 PMEL CDH3 QPCTL
Column: 12951_2026_4748_MOESM1_ESM.docx-0-x; 12951_2026_4748_MOESM2_ESM.docx-0-x

Genes (22): VWF QPCTL DLG3 COL2A1 KPNA2 MDGA2 CDH3 NRP1 NOTCH1 GOLM1 DECR2 CHST11 PNPLA2 SERPING1 LRP11 CPB1 EVA1C PRSS1 PMEL B4GALT6 SHMT1 AGR3
Column: 12951_2026_4748_MOESM3_ESM.docx-0-X

Paper: PMC13573337
